Paper: PMC8194306
Source: Rummagene, which extracts columns of genes from supplementary tables. Genes are given as human symbols even where the study used another organism, and not in the table's order.

Column: Data_Sheet_1.xlsx-Supplementary_Table_3-Gene_Ensembl_ID; Data_Sheet_1.xlsx-Supplementary_Table_3-Gene_name
Caption: the ethical and legal standards. The clinicopathological features of all patients are described in **Supplementary Table 2**  The clinicopathological features of all patients in the TMA cohorts  Click here for additional data file
Genes (5): MAMLD1, PRDM9, TFB2M, ZNF626, ZNF860
